Paper: PMC12877929
Gene lists read by software from the paper's tables and supplementary files (Rummagene). Names were converted to human gene symbols, whatever the organism studied; row order is not kept.

Column: tau-15-01-18-supplementary.pdf-1-Gene_symbol
Genes (10): HUNK SUSD4 CTSE CXCL5 ZNF395 MUC5B KITLG FLT1 SPC25 TUBA3C
